Paper: PMC13283685
Source: Rummagene, which extracts columns of genes from supplementary tables. Genes are given as human symbols even where the study used another organism, and not in the table's order.

Column: v1.xml-Table_3-Nearest_gene
Genes (11): ABCC1 AOC1 CPS1 FADS2 GCKR MED1 NFATC1 SFXN5 SLC6A13 SLC7A9 SUCLG2
